Paper: PMC12771781
Gene lists read by software from the paper's tables and supplementary files (Rummagene). Names were converted to human gene symbols, whatever the organism studied; row order is not kept.

Column: 12905_2025_4157_MOESM2_ESM.docx-10-
Genes (19): FAU HTR1E PSMD1 RPS13 RPS15 RPS16 RPS17 RPS18 RPS19 RPS20 RPS21 RPS23 RPS24 RPS25 RPS26 RPS27 RPS28 RPS29 RPS5
